Paper: PMC4858590
Gene lists read by software from the paper's tables and supplementary files (Rummagene). Names were converted to human gene symbols, whatever the organism studied; row order is not kept.

Column: fncel-10-00116.nxml--Gene
Caption: (Bio-Rad) and iTaq Universal SYBR Green Supermix (Bio-Rad). Results were analyzed using MS Excel 20**1**  A list of primers used for quantitative real-time PCR analysisACTBRYR1RYR2RYR3ITPR1ITPR2ITPR3
Genes (7): ACTB, ITPR3, ITPR2, ITPR1, RYR3, RYR2, RYR1
